Source: Rummagene, which extracts columns of genes from supplementary tables. Genes are given as human symbols even where the study used another organism, and not in the table's order.

Genes (443): ACOX1 ACP6 ADAM17 AFG2A AGFG1 AGPAT2 AK4 AKAP5 AKIP1 ALDH6A1 ALDOA AMPD2 ANAPC16 ANKRD9 AP5B1 AP5M1 APAF1 APOBEC3F APOL2 APOOL APPL1 APTX ARHGAP39 ARL17B ARSK ASB6 ATAD3C ATF3 ATL3 ATP1B4 ATP5F1B ATP6V0A2 ATP6V0E1 ATP6V1A AURKA B3GNT2 BAZ2B BLTP3B BMP7 BRD8 BRMS1L C11orf98 C17orf75 C1QTNF6 CASP10 CBY3 CCAR2 CCDC122 CCDC32 CCL16 CCND1 CD3D CDH7 CDKAL1 CEP57L1 CINP CLEC7A CLN8 CLSTN1 CNNM3 COL8A1 COPS5 CORO1A COX20 COX6B1 CPE CPSF2 CRCP CRIPT CRISPLD2 CRX CSTF1 CYP11B2 CYP51A1 DARS1 DARS2 DBF4 DBR1 DDN DDX5 DENND6B DEPDC1 DHFR DNA2 DNAJB13 DNAJC10 DNAJC3 DNPEP DRAXIN DSN1 DTD2 DUSP19 DUSP7 DVL3 DYNLL2 EIF1AD EIF5 ELP2 EMC2 EMC3 EMC7 EMP1 EPB41 EPG5 ERGIC1 ERO1A ESCO1 ESF1 ESYT2 EXOSC1 EXOSC2 FAABTP FAF1 FAM177A1 FAM217B FAM234A FAM241A FANCF FBXO36 FOSL2 FSCN1 GABRB3 GATA6 GCLM GFOD1 GGCX GINM1 GJD3 GLRX2 GLUL GMEB1 GORASP2 GPAT4 GPC4 GPR55 GPR82 GREB1 GRK4 GRWD1 GSDMA GSTO2 GTF3C6 H2BC11 H2BC26 HACD4 HDAC1 HEXA HEYL HINT1 HM13 HNF4A HOOK3 HSD17B12 HUS1 IDS IFT54 IGF1 IGF2R IGSF6 IKZF3 IL17REL IMP4 ING1 INMT IRAK3 ITGB3 JADE3 JPH2 KAZALD1 KCNE4 KCNJ14 KCNK2 KCNK5 KIAA1210 KIF18B KIF3A KLF17 KLLN LAPTM4B LAX1 LEPROTL1 LIAS LIMD1 LIMS1 LIPG LONRF2 LRIG2 LRRC10 LRRTM2 LY6G5B LYRM4 MACF1 MAFB MAK16 MALL MAP2K4 MAPK8IP2 MAPKAPK5 MCM9 MED17 MED28 MESD MICOS10 MOB1A MOCS3 MPIG6B MRO MRPS16 MSANTD4 MTHFD1L MYPN NARS1 NCAN NDRG1 NECAB3 NEGR1 NEMP1 NFX1 NHS NIPA1 NIPAL1 NOP14 NOP56 NT5C1A NTPCR NUDCD2 NUDT7 NUP54 NXPE2 OR7D2 OSBPL10 OSBPL2 OSMR OTUD7B PAFAH1B2 PAPOLA PARP2 PCDHB11 PCDHB2 PCLAF PCNP PCYOX1 PDE11A PDE12 PDE6B PDE7A PDF PEAK3 PEX2 PGBD5 PHAX PHLDA3 PI4K2B PIGR PIM2 PLA2G4A PLEKHA2 PLEKHH1 PLEKHS1 PLIN5 PMPCA POLA2 POLD1 POLL POLR1B POPDC1 POPDC2 POU2F3 PPM1D PPP3R1 PPTC7 PRICKLE1 PRKCA PRKCH PRPF6 PRR11 PRRG4 PTAFR PTDSS2 PTGIS QPCTL R3HDM2 RABAC1 RAET1E RAP2B RASGRP3 RASSF9 RBBP9 RBL1 RBM22 RBM3 RBM48 RDH10 REG4 REPS2 RFTN2 RHOF RILPL1 RMDN1 RNF2 RNF24 RPL37A RPRD2 RPS16 RPS6KA5 RPS7 RRP12 S100A8 S1PR2 SAMD5 SCD5 SCUBE3 SELPLG SEPHS1 SFT2D2 SGTB SHISA2 SHOC2 SHROOM3 SIK2 SIT1 SLC16A13 SLC19A3 SLC1A2 SLC1A5 SLC33A1 SLC35D4 SLC35E2B SLC9A7 SLU7 SMTNL2 SNAP29 SNRPD1 SNTN SNX1 SORD SP1 SPIN4 SPINDOC SPPL2A SPRING1 SPTLC3 SRCIN1 SRP19 SRRT SS18 SSR3 ST7L STEAP3 STIL STING1 STX4 SUGT1 SUMO1 SYNRG TAB1 TAF1 TAF15 TAF1B TAF8 TBCCD1 TCF23 TESMIN TFDP2 THEM4 TIAL1 TMED7 TMEM192 TMEM209 TMEM216 TMEM236 TMEM239 TMEM33 TMEM41B TMEM70 TMTC4 TNFRSF13B TNFSF15 TRAF3IP2 TRMT9B TRPM6 TRUB2 TTC9C TTLL7 TWSG1 TXNDC16 TYW3 ULBP3 ULK2 UQCC1 UQCC3 URM1 VPS8 WDFY2 WDR17 WDR55 WNT4 XIAP XKR4 XPNPEP3 XRCC2 YME1L1 YOD1 YPEL1 YTHDC1 YWHAZ ZBTB16 ZBTB8B ZC3H12B ZCCHC14 ZDHHC20 ZFP30 ZFYVE9 ZKSCAN1 ZKSCAN3 ZMAT2 ZMYM1 ZNF107 ZNF124 ZNF17 ZNF260 ZNF284 ZNF430 ZNF451 ZNF490 ZNF543 ZNF556 ZNF566 ZNF581 ZNF623 ZNF70 ZNF708 ZNF730 ZNF783 ZNF786 ZNF8 ZNF813 ZNF875 ZNF878 ZNRD2 ZSCAN29 ZXDA ZXDB
Column: 40104_2024_1008_MOESM3_ESM.xlsx-Common_element_UP_UF-EVS-Unnamed_32

Genes (359): AAK1 AAMP ABCB10 ABCE1 ABHD2 ACAA2 ACACA ACD ACTL6A ACVR1B ADD1 ADD3 ADPGK ADRM1 AEN AGO3 AGPAT3 AK3 AKAP7 ALDH5A1 ALG1 ALG5 AMOTL2 ANPEP ARHGAP19 ARHGEF18 ARHGEF7 ARL1 ATAD3A AUNIP AURKB AVL9 BACC1 BCL2L11 BCL2L12 BCL2L2 BCL7A BEX1 BLTP2 BRCA1 BTBD3 BZW1 C8orf33 CARD10 CCAR1 CCDC117 CCDC59 CCL2 CCNA2 CCNB1 CCNG1 CD34 CDC73 CDCA7 CDK1 CDK4 CDKN1B CDKN2A CHD8 CHEK1 CHFR CIRBP CISD2 CMTM3 CMTM4 CNDP2 COMMD9 COP1 COPS7A CPT1A CRTAP CRY2 CSK CSTF3 CTCF CTDSP1 CTDSP2 CWC27 CYP20A1 DCAF10 DCAF4 DCAF7 DCP2 DDHD2 DEDD DHCR24 DHFR DNAJB12 DND1 DSC2 DTL DUS1L DYRK2 E2F1 E2F2 E2F3 EEF1A1 EHD2 EIF2S3 EIF4G3 EIF4H ELP1 EMP2 ERBB3 EXOSC3 EXOSC8 FAH FBLIM1 FBXO34 FEN1 FGFR3 FKBP1B FNTB FOXQ1 FURIN FZD4 FZD5 GBA2 GET1 GGA2 GIGYF1 GLYR1 GMFB GMPS GNPAT GRINA GTF2E1 GTF3C2 GUCD1 GYG2 H2AX HACD3 HBQ1 HDDC2 HECTD3 HIC2 HMGB2 HMOX1 HNRNPA1 HSF2 IER5 IFNG INAVA INSIG1 IQCB1 JARID2 KHNYN KHSRP KIF1C KLHDC3 KLHL15 KLHL23 KPNA6 LAMTOR3 LBR LDHA LDHB LLGL1 LSM12 LSM14A MAGI1 MALSU1 MAP3K9 MAPK14 MARCKSL1 MATR3 MBD6 MBOAT1 MCM10 MCM4 MDM4 MED16 MED22 MED24 MEN1 METAP2 MIDN MIS18A MIX23 MLEC MMP14 MMS19 MOB3A MRPL27 MRPL40 MRPS22 MRPS24 MT1E MTF2 MXI1 MYC MYH9 NAE1 NARF NASP NAV1 NCBP2 NCOA5 NCOA6 NCSTN NDST1 NDUFA7 NEDD4L NEK6 NET1 NETO2 NFAT5 NFE2L1 NFKBIA NICN1 NIPSNAP2 NKD1 NOL9 NOS3 NOTCH1 NOTUM NR0B2 NRIP1 NSA2 NUBPL NUP43 OARD1 OGFR OLR1 OXSR1 PA2G4 PACS2 PACSIN3 PAF1 PAK4 PCGF6 PCK2 PCNA PDLIM5 PDLIM7 PDPK1 PDXK PER2 PHOSPHO2 PLAGL2 PLIN3 POGZ POLR2D POLR3D PPM1F PRIM1 PRMT2IP PROSER1 PRR13 PSAP PSMD1 PSME3 PSTPIP2 PTGFRN PTPN9 PTPRF PUM3 R3HDM4 RAB11FIP1 RAD54L2 RALA RANBP1 RAP2C RBBP4 RBMS2 RCE1 RHOT2 RIF1 RNF11 RNF144A RPL7L1 RRM2 RSRP1 S100P SCAMP2 SCML1 SCML2 SERGEF SESN1 SETX SGPL1 SH3PXD2A SLC11A2 SLC25A15 SLC29A4 SLC2A3 SLC35B2 SLC52A2 SLC5A6 SLC7A1 SLC7A2 SNRPB2 SNRPD3 SNTB1 SNX12 SRRD SSR1 STK35 STK4 STRADB STRN3 STX16 SULT2A1 SUMO3 SVIP TACC3 TAOK1 TBPL1 TCEA3 TDRP TGFB1 THAP12 THOP1 TLN1 TM9SF3 TMEM94 TNFAIP3 TNIP2 TNPO3 TOMM22 TOMM34 TOP1 TOR1AIP2 TOR2A TRIB3 TSC22D2 TSPAN14 TUBGCP2 UBC UBD UBE2C UBE2K UBE3A UCK2 UGCG UGDH UNG USP10 VCPIP1 VGLL3 VHL VPS25 VPS26C VPS35 VRK1 WIZ WWTR1 YES1 YRDC ZBED1 ZBTB3 ZDHHC3 ZMYND19 ZNF217 ZNF264 ZNF281 ZNF317 ZNF621 ZSCAN22
Column: 40104_2024_1008_MOESM3_ESM.xlsx-Common_element_UP_UF-EVS-Unnamed_33

Genes (1453): AACS AARS1 ABCA3 ABCB9 ABCC3 ABHD14A-ACY1 ABL2 ACAA1 ACER3 ACLY ACP3 ACSF2 ACSL6 ACSS1 ACTB ACVRL1 ADAM19 ADAM9 ADAMTS6 ADAR ADCY3 ADIPOR2 ADPRS AEBP2 AFAP1 AFF1 AFF4 AGAP3 AGO1 AGPAT1 AGRN AHCYL1 AHNAK AKAP13 AKAP6 AKAP9 AKNA ALDH18A1 ALG10B ALG2 AMFR AMMECR1 ANKRD27 ANKRD40 ANKRD52 ANKS6 ANP32A AP1B1 AP1G1 AP1M2 AP2B1 AP2M1 AP2S1 AP3M1 AP3S2 APBA1 APBB2 APC APH1A APPBP2 AQP4 AREL1 ARF6 ARFGEF2 ARHGAP1 ARHGAP21 ARHGAP23 ARHGAP29 ARHGAP31 ARHGAP32 ARHGAP35 ARHGDIA ARHGEF12 ARHGEF15 ARHGEF40 ARID1A ARID1B ARID5B ARIH2 ARK2C ARLN ARPP19 ASAP2 ASB1 ASCC3 ASH1L ASNS ASPH ASPM ATF7 ATF7IP ATG5 ATM ATMIN ATN1 ATP13A1 ATP13A2 ATP13A3 ATP1A1 ATP1B1 ATP2A2 ATP5F1A ATP5F1D ATP5MJ ATP6V1C1 ATP9A ATRX ATXN1L ATXN2L ATXN7 ATXN7L3 ATXN7L3B AXL AZIN1 B3GNT5 B4GALT1 B4GALT2 BABAM1 BAZ2A BBS2 BCAR1 BCAT1 BCL11A BCL9 BDKRB2 BHLHE22 BIRC3 BIRC6 BLOC1S6 BLTP1 BLVRB BMP4 BMPR2 BNIP1 BNIP3L BOK BRPF3 BRSK2 BSDC1 BSG BSN BTF3L4 BTG2 BTRC BUB1 C11orf24 C14orf119 C19orf25 C6orf120 C6orf47 C6orf62 CALM1 CALU CAMTA2 CAND1 CANT1 CAP1 CAPN1 CAPN15 CAPRIN1 CASP2 CAV1 CAV2 CAVIN1 CBFB CBL CBLL1 CBR3 CBS CBX2 CBX3 CBX5 CBX6 CC2D1B CCAR2 CCDC180 CCDC186 CCDC88C CCPG1 CCSAP CCT3 CD164 CD2AP CD63 CD74 CDC25A CDC25B CDC25C CDC27 CDC42BPA CDC42EP1 CDC42EP2 CDCP1 CDH13 CDK13 CDK16 CDK17 CDK2AP2 CDK5RAP2 CDKN2AIP CDR2L CDV3 CEBPZOS CELSR2 CEMIP CENPB CEP170B CEP250 CEP43 CEP68 CEP72 CEP76 CEP89 CERK CERS2 CFAP97 CFL1 CHAMP1 CHCHD5 CHD1 CHD1L CHD2 CHD3 CHD9 CHDH CHIC1 CHMP7 CHORDC1 CHST1 CHST12 CHTF18 CIB1 CIPC CISH CIT CITED2 CITED4 CIZ1 CKAP4 CLCN3 CLEC16A CLPX CLTC CLUH CMTM6 CNNM4 CNOT1 CNOT2 CNOT4 CNOT6 CNOT9 COA3 COG8 COIL COL18A1 COLGALT1 COPG1 CORO1C CORO2B COX15 CPA4 CPT2 CRAMP1 CREB3L2 CREBBP CREBL2 CRMP1 CRTC2 CRTC3 CRYBG3 CSDE1 CSNK1D CSNK1G1 CSNK2A2 CSRNP1 CTDNEP1 CTDSPL CTNNA1 CTNNB1 CTNS CTSB CTSD CTSH CTSS CTTN CTXN1 CUTA CUX1 CXCL12 CXCL5 CXXC1 CYB561 CYB5B CYTH3 CZIB DAGLA DAP DAZAP2 DBI DBNL DCAF13 DCLRE1B DCP1A DCTD DCTN5 DDA1 DDAH1 DDHD1 DDOST DDX3X DDX49 DDX51 DDX6 DENND4B DERL1 DEUP1 DHTKD1 DHX30 DIAPH1 DIRAS1 DLC1 DLGAP4 DLGAP5 DMAC2L DMPK DNAAF5 DNAJA3 DNAJB14 DNAJB2 DNAJC16 DNAJC5 DNAL4 DNASE2 DNM2 DNMT3A DOCK6 DOCK8 DOCK9 DOT1L DPF2 DPYSL5 DRG2 DSG2 DSP DTX3 DUSP1 DUSP16 DUSP18 DUSP5 DUSP8 DYNC2H1 DYRK1B DZIP1 E2F4 EARS2 EDC3 EEF1A2 EEF1D EFHD1 EGFR EGR1 EHF EIF2AK4 EIF4A1 EIF4E2 EIF4EBP2 EIF4G1 EIF4G2 ELAVL1 ELAVL4 ELF3 ELF4 ELK4 EMC1 EMD EML4 ENTPD4 ENTPD6 EP300 EP400 EPHA4 EPHB4 EPN1 EPOR ERCC1 ERICH1 ESPL1 ESR1 ESRP2 ESRRA ESYT1 ETF1 ETS1 EVC EXOC6 EXOC7 EXOSC6 EXTL3 FADD FADS3 FAM120A FAM120AOS FAM120B FAM120C FAM168B FAM204A FAM78A FANCD2 FAR1 FASN FAT3 FAU FBL FBLN1 FBXL18 FBXL19 FBXL4 FBXL8 FBXO9 FBXW11 FCGRT FDXR FEZ1 FGF11 FGF2 FGFR1OP2 FICD FITM2 FIZ1 FKBP15 FKBP8 FKBP9 FLNA FLNB FLNC FLOT1 FLRT2 FLT1 FMNL3 FN1 FNDC1 FOXC1 FOXK1 FOXM1 FOXP2 FTL FZD1 G3BP1 G6PD GAD1 GALNT2 GALNT4 GAN GAPVD1 GAS2L1 GAS7 GCC2 GCLC GDI1 GFAP GFER GFPT1 GFRA1 GGPS1 GID4 GIMAP6 GINS1 GIT1 GJD2 GK5 GLE1 GLIS2 GLS GMPPB GNAO1 GNG12 GNL3L GOLGA7 GOLGB1 GOPC GOSR2 GOT1 GPATCH2L GPATCH8 GPBP1L1 GPD2 GPR3 GPRC5A GPRIN1 GRAMD1A GRIA1 GRIK3 GRIN2B GRSF1 GSDMD GSE1 GSK3B GSN GSR GSS GTF2A1 GTF2B GTPBP10 H1-6 H2AC13 H2AC17 H2AC19 H2AC25 H2BC15 H2BC21 H2BC5 H3C10 H3C14 H3C15 H6PD HAPSTR1 HAX1 HCFC1 HCFC1R1 HCLS1 HDAC7 HDDC3 HDGF HDGFL2 HEATR5B HECTD1 HEG1 HELZ HERC1 HERPUD2 HEXIM1 HGSNAT HIF1AN HIP1R HIPK1 HIVEP1 HIVEP2 HLA-E HLF HMGCS1 HNF1B HNRNPA2B1 HNRNPH2 HNRNPM HNRNPUL1 HPCAL1 HPRT1 HRH2 HS2ST1 HS6ST1 HS6ST2 HS6ST3 HSP90AA1 HSP90B1 HSPA8 HSPD1 HTT HUWE1 HYAL1 HYAL2 HYOU1 IBA57 ICA1L ICE1 IDI1 IFNAR1 IFT43 IGF2 IGF2BP1 IGFBP4 IGFBP5 IGHMBP2 IL11 IL1A IL1R1 ILF2 ILF3 IMPDH1 INO80 INPP4B INPPL1 INTS9 IP6K1 IPO9 IRF1 IRF2BP2 IRF2BPL IRF5 IRGQ IRS1 IRS4 ISL2 ISOC2 ITGA11 ITGB1 ITGB5 ITGB8 ITPK1 ITPKB ITPRID2 JADE2 JADE3 JAK1 JAK2 JMJD1C JPH1 JPT1 JRK JUN KAT6A KAT7 KATNB1 KCTD15 KCTD2 KDM2A KDM3B KDM4A KDM5A KDM5B KDM5C KDM6A KDM6B KDR KIAA0040 KIAA1549 KIAA2013 KIF1A KIF1B KIF23 KIF3B KIF5B KLC2 KLF10 KLF11 KLF12 KLF3 KLF6 KLHL11 KMT2A KMT2B KMT2C KMT2D KMT2E KNDC1 KPNA4 KRIT1 KTI12 L2HGDH LAMA4 LAMA5 LAMC1 LARGE1 LARP1 LARS2 LASP1 LATS2 LCP1 LECT2 LENG8 LEPR LIMD2 LIMK1 LITAF LMBR1L LMF2 LMNB2 LMTK2 LMX1B LNPK LONP1 LONRF1 LOX LOXL2 LPAR6 LPCAT2 LRFN1 LRFN5 LRP10 LRRC32 LRRC40 LRRC42 LRRC58 LRRC59 LRRC8C LRRK1 LSAMP LTBP2 LTBP4 LUZP1 LY6K LYL1 LYRM1 LYRM2 LZTFL1 MAEA MAF1 MAFG MAGED1 MAGI2 MAL2 MAML1 MAP1A MAP1B MAP3K11 MAP3K14 MAP3K3 MAP3K6 MAP7 MAPK4 MAPK6 MAPK7 MAPKAPK2 MAPKBP1 MARCHF3 MARCHF8 MARK2 MARK4 MARVELD3 MASP1 MAST2 MAVS MAZ MBNL1 MBOAT7 MCAT MCM5 MCM7 MCMBP MCUR1 MDC1 MECOM MED29 MED8 MED9 MEF2A MEF2D MEPCE METRNL METTL22 METTL9 MEX3D MFSD6 MGAT4A MIB1 MICAL2 MICB MID1 MINK1 MKI67 MKNK2 MLLT6 MLXIP MMP2 MMRN2 MOB2 MPDU1 MPI MPPE1 MPZL1 MRPL16 MRPL4 MRPS2 MRPS31 MRPS5 MRTFA MSH2 MSL3 MSN MT-CO1 MT-ND4 MT-ND5 MT1M MTA2 MTAP MTCL2 MTDH MTF1 MTFR1L MTHFR MTMR4 MTRFR MTURN MVB12B MYADM MYCBP MYL6 MYLK MYLK2 MYO18A MYO1E MYO5A MYO9A NAP1L1 NAP1L5 NAT10 NBR1 NCEH1 NCK2 NCKAP1 NCKAP5L NCOA2 NCOR1 NDRG4 NDUFA2 NDUFAF4 NDUFV2 NECTIN1 NECTIN2 NEK4 NEK9 NENF NEO1 NES NF2 NFATC2 NFATC2IP NFATC3 NFIB NFKBIZ NHERF1 NHSL3 NID1 NIN NIPA2 NIPSNAP1 NKRF NLK NME4 NOP10 NOTCH2 NOTCH3 NOVA2 NPC2 NPDC1 NPTX1 NQO1 NR2F2 NREP NRM NRP1 NSD1 NSD2 NUAK2 NUCKS1 NUDCD1 NUDCD3 NUDT21 NUDT3 NUFIP2 NUP160 NUP210 NUP58 NUP62 NUP93 NXF1 NYNRIN OAF ODC1 OGDH OPCML ORAI2 OTUD4 OTUD5 OXLD1 OXR1 P2RY11 PAICS PALM3 PALS1 PANK3 PANX2 PAPLN PAPPA PARD6B PARP9 PBX1 PCDH10 PCDH9 PCNX2 PCNX3 PCYT1A PDCD1LG2 PDE10A PDE3A PDHA1 PDLIM1 PDP1 PDP2 PDSS2 PDZD11 PEA15 PEAR1 PEDS1 PEG3 PERP PEX11B PEX14 PGAP4 PGK1 PHACTR2 PHC3 PHF10 PHF12 PHF2 PHF20 PHF20L1 PHLDB1 PHLDB2 PHLPP2 PI4K2A PI4KA PIGG PIGN PIK3CB PIK3R3 PINK1 PKD2 PKN1 PKN3 PKP4 PLAAT3 PLAG1 PLBD2 PLCG1 PLEKHB1 PLEKHH3 PLEKHM1 PLEKHO2 PLOD2 PLS3 PLXNA1 PMEPA1 PML PMM2 PNPO PNRC1 POLA1 POLR1D POLR3A POM121 POMT2 POU2F1 POU4F1 PPARD PPIG PPIL6 PPM1G PPM1K PPP1R10 PPP1R11 PPP1R15A PPP1R16A PPP1R3D PPP2R2A PPP2R3A PPP4R2 PPP5C PPP6R1 PPRC1 PRAG1 PRCC PRDM1 PRDX6 PREPL PRKAB2 PRKAR1B PRKDC PRMT6 PROB1 PROSER3 PRPF8 PRR14L PRRC2A PRRC2C PRRG1 PRSS23 PRSS8 PRUNE1 PSD4 PSMA7 PSMD11 PSME3IP1 PTBP3 PTCD3 PTDSS1 PTGFR PTHLH PTK2 PTPN3 PTPRA PTPRK PTX4 PURB PXDN PXN PYGB QKI QTRT1 RAB11FIP3 RAB11FIP5 RAB34 RAB4B RAB5B RAB5C RAB8B RABGGTB RAC1 RAD9A RAF1 RALBP1 RAN RANBP10 RANBP3 RAPGEF2 RASA1 RASIP1 RAVER1 RBBP7 RBM12 RBM18 RBM23 RBM27 RC3H1 RC3H2 RCC2 RCN3 RELA RETREG2 REXO4 RFX7 RGL2 RGMB RHBDD3 RHOBTB3 RHOC RIMOC1 RIN2 RIOK2 RIT1 RLIM RMND5B RNASEH1 RNF114 RNF138 RNF149 RNF169 RNF208 RNF213 RNF215 RNF40 RNF41 RNPEP RPAP1 RPL22 RPL28 RPL3 RPL36 RPL41 RPLP1 RPN2 RPP40 RPS19 RPS6KB1 RREB1 RRP1B RRP7A RSBN1L RTN4 RUFY2 RUSC1 RXRA S100A6 S1PR1 SACK1B SAMD4B SAMD8 SAP130 SASH1 SBF1 SBNO2 SCAF4 SCAMP4 SCAMP5 SCARB1 SCD SCRN1 SCYL1 SDCBP SEC11A SEC16A SEC24C SEC61A1 SEC61G SECISBP2 SECISBP2L SELENON SEMA3F SEMA4A SEMA6B SENP3 SENP6 SERF2 SERINC1 SERINC2 SERPINH1 SERTAD3 SERTAD4 SF1 SF3A1 SF3B3 SF3B4 SFXN2 SGCB SGMS2 SH2B1 SH2B3 SH3BP2 SH3BP5 SH3GL1 SH3PXD2B SH3TC2 SHE SHMT2 SHROOM2 SIGIRR SIN3A SIPA1L3 SIRPA SKI SKP1 SLAMF7 SLC12A8 SLC20A1 SLC25A10 SLC25A22 SLC25A23 SLC25A36 SLC29A2 SLC35A4 SLC35B4 SLC35D2 SLC35F6 SLC38A1 SLC38A10 SLC38A7 SLC39A11 SLC39A3 SLC3A2 SLC41A1 SLC44A1 SLC4A1 SLC4A8 SLC6A20 SLC6A6 SLC6A8 SLC7A6 SLF2 SLIT2 SLK SMAD2 SMAD3 SMARCAL1 SMARCC1 SMARCD1 SMARCD3 SMC5 SMG1 SMIM7 SMO SMOC1 SNAPC3 SNIP1 SNN SNRPN SNTB2 SNX25 SOCS7 SOD2 SON SOS1 SOWAHC SOX18 SOX4 SOX7 SPAG9 SPATA13 SPATA2 SPDEF SPECC1L SPEN SPHK2 SPIRE1 SPRED1 SPRTN SPRY1 SPRYD3 SPSB1 SPTAN1 SPTLC2 SRCAP SREBF2 SRGAP1 SRPK2 SRPRA SRRM2 SRSF10 SRSF6 SRSF9 SSH1 SSH2 SSRP1 SSU72 STAM2 STAT2 STAT4 STAT6 STC2 STK10 STK24 STK40 STX3 STX6 STXBP1 SUB1 SUN2 SUPT16H SV2A SYAP1 SYMPK SYNE2 SYT11 SYTL2 SZRD1 TACC1 TAF10 TAGLN TAGLN2 TANC2 TAPBP TBC1D13 TBC1D14 TBC1D16 TBC1D22A TBC1D22B TBC1D9 TBCD TBKBP1 TBL1XR1 TCERG1 TCF20 TCF7L2 TEAD2 TENT4A TENT5C TERF2 TET3 TEX2 TEX261 TEX30 TFAP2C TFEB TFPI TGFBI TGFBR2 TGIF2 TGM2 TGOLN2 TICRR TIE1 TIGAR TIMM10B TIMM21 TIMP2 TINAGL1 TLE3 TLNRD1 TM2D2 TMBIM6 TMED8 TMEM109 TMEM11 TMEM129 TMEM177 TMEM178B TMEM181 TMEM196 TMEM237 TMEM25 TMEM258 TMEM51 TMEM59 TMEM63A TNC TNFRSF10B TNFRSF14 TNK2 TNKS2 TNPO2 TOB2 TP53 TP53INP1 TPM4 TPRG1 TRAF4 TRAF7 TRAK1 TRAM1 TRAPPC4 TRAPPC5 TRIM11 TRIM25 TRIM62 TRIM65 TRIM71 TRIO TRIOBP TRPC4AP TRPS1 TSC1 TSC2 TSC22D3 TSKU TSPAN3 TSPO TSPYL1 TST TTC3 TTC39B TTF1 TTLL11 TTLL5 TTYH3 TUBA1B TUBA1C TUBB TXLNA TXNL1 TXNRD1 TYK2 U2AF1 U2SURP UBA52 UBAP2 UBE2D3 UBE2J1 UBE2R2 UBQLN1 UBQLN2 UBR1 UBR5 UBXN2B UGT2B11 UGT8 UHMK1 UNC13A UNC5B UPF1 URGCP USF3 USP18 USP2 USP21 USP22 USP3 USP32 USP34 USP36 USP40 UTRN VAMP2 VAPB VASP VAT1 VEGFA VKORC1 VPS26B VPS45 VTA1 VTI1A WAPL WARS1 WASF2 WBP2 WDFY1 WDFY3 WDR26 WDR3 WDTC1 WRAP73 XPO4 XPO5 XPO6 XRN2 XTBD1 YEATS2 YLPM1 YTHDF1 YWHAB YWHAG YWHAH ZBTB18 ZBTB21 ZBTB33 ZBTB34 ZBTB4 ZBTB44 ZBTB7A ZC3H18 ZCCHC2 ZDHHC14 ZDHHC18 ZDHHC23 ZFAND5 ZFHX3 ZFP36L2 ZFP91 ZFR ZFYVE19 ZFYVE21 ZIC2 ZMAT3 ZMYM3 ZMYND8 ZNF142 ZNF200 ZNF292 ZNF320 ZNF324 ZNF337 ZNF346 ZNF362 ZNF395 ZNF398 ZNF428 ZNF507 ZNF514 ZNF592 ZNF609 ZNF611 ZNF615 ZNF652 ZNF662 ZNF703 ZNF704 ZNF710 ZNF711 ZNF77 ZNF84 ZNFX1 ZP3 ZSCAN2 ZSWIM1 ZSWIM6
Column: 40104_2024_1008_MOESM3_ESM.xlsx-Common_element_UP_UF-EVS-Unnamed_34

Genes (119): ACER2 ADAMTS5 AGPAT3 AP3B2 APBB2 ATN1 ATP7B BMAL1 BRAT1 CAB39L CCNYL1 CEP162 CEP55 CHEK2 CILK1 COASY CSRP2 CYRIB DPY19L3 DPYD DUSP5 DYRK3 EGFR EIF2S2 ELL2 ELMO1 ENDOU FARSA FCHSD2 FOXN2 FZD9 GCSAM GLCCI1 GNB5 GRWD1 GTF2IRD2 H2AC18 H3-5 HAT1 HINT1 HLA-DRA HMGN1 HOXB3 HOXD11 HRK IMPA1 KCTD14 KRTAP13-2 LENG1 LPIN1 MANEA MED30 MEI4 METTL8 MMS22L MPRIP MRPS27 MYO1F NAA50 NCBP2 NDUFC2-KCTD14 NEMP1 NME2 NSD1 NUS1 OTUD4 PAK2 PDIA5 PEX7 PFAS PIGO PIK3CG PKNOX1 PLA2G2D PPIC PROX2 PSPC1 RAP1B RBSN RGPD4 RGS6 RNF152 RPP25L RPS18 RPS24 RPTOR SETD1B SLC25A44 SLC26A2 SLC6A17 SMAD2 SMAD4 SNX25 SOS1 SPIB SPICE1 TERF2IP TGOLN2 TIAL1 TIGD2 TOMM40L TOPBP1 TP53INP2 TRUB2 TXNDC5 VPS35 WASHC2C WASL WDFY1 WDR77 WNT9B YWHAZ ZFX ZNF175 ZNF384 ZNF460 ZNF627 ZNF638 ZNF778
Column: 40104_2024_1008_MOESM3_ESM.xlsx-Common_element_UP_UF-EVS-Unnamed_36

Genes (283): ABCA1 ABHD17C ABL2 ADAR ADD1 ADORA2B AFF4 AKIRIN1 ALDH9A1 ALDOA ALG9 AMOTL2 ANKRD40 AP1G1 AP3D1 APC APEX1 APPBP2 ARL4C ARL5B ARL6IP1 ATP5MC3 BAG2 BEX3 BMI1 BMPR2 BNIP3 BTG2 BUB3 C2CD2L C6orf120 CAB39 CARM1 CCND1 CCNK CCNL2 CCNT2 CD2AP CDC50A CDH6 CELF1 CELF2 CFDP1 CNN3 CPEB4 CPPED1 CRISP2 CTNND1 CUL1 CYP1B1 DAZAP2 DCAF7 DCUN1D4 DDI2 DERL1 DIPK1A DKK2 DNAJC27 DYNC2LI1 DYNLL2 E2F7 ECT2 EFHD2 EIF5 EIF5A2 EN2 ERC1 FADD FAM217B FBXO46 FBXW7 FEM1B FHL2 FIZ1 FNDC3A FOXJ3 FOXO1 FOXP4 FSTL1 GATA2 GATA3 GCA GNG12 GNPNAT1 GPAM GPATCH11 GPT2 GRB2 GSE1 GSK3B GYS1 H2AC19 H3-3B HIF1A HIPK2 HMGXB4 HNRNPF HOXA10 HOXC6 ID4 IER3 IFNG IGF1 INO80D ITCH ITSN2 JMY KCTD12 KHSRP KLHDC3 KMT2A KMT2C KMT2D KMT5B KRAS LAMP2 LBR LDLR LFNG LIFR LIMA1 LIN54 LITAF LMNB2 LONRF1 LPCAT1 LRATD2 LRRC61 LYSMD3 MAP1B MAP2K4 MAPK14 MBTD1 MED13 MED14 MET MIER3 MIGA2 MKLN1 MKNK2 MMP13 MRPS14 MYO1C MYO9A MYT1 NECAP1 NEURL1B NF1 NFE2L2 NLK NLN NOLC1 NPEPPS NR1D2 NR2F2 NRAS NRBP1 NUDT21 NUFIP2 NUP133 OGA OLR1 OSBPL10 PAIP2 PAX3 PDHX PDK1 PDS5B PEG10 PGM2L1 PHB1 PHC2 PHLPP2 PISD PITHD1 PJA2 PLAG1 PLAGL2 PLXND1 PMAIP1 PNKD PNRC2 PPARG PPIF PREX1 PRKAA2 PRR14L PSAP RAB14 RBBP5 RESF1 RIMOC1 RMND5A RNF139 RNF182 RNF38 RO60 RPL19 RPS6KA5 RREB1 RUNX1 RYBP SEC16A SEC24A SEMA6A SEMA7A SERBP1 SERP1 SERTAD3 SETD7 SFXN1 SFXN4 SGMS1 SGPL1 SLC25A25 SLC46A3 SLC6A8 SLC7A11 SLC7A2 SNRNP27 SP1 SP3 SP4 SPATA13 SPRY2 SRSF1 STAU1 SUCO SUN2 SZRD1 TAOK1 TARDBP TCIM TGFBR1 TGFBR3 THOC3 THRB TIMCC TIMM10 TLNRD1 TMBIM6 TMED5 TMEM167A TMEM170B TMEM254 TMEM68 TMEM91 TMSB10 TMTC3 TNPO1 TOR2A TP53 TP53INP1 TPT1 TRIM23 TSEN54 TSPYL1 TTC3 TXNIP UBE2D1 UBE2G1 UBR5 UBXN11 UGCG USP25 USP46 WDCP WEE1 WNK1 YAP1 YIPF4 ZBTB10 ZBTB18 ZBTB20 ZFHX3 ZFP1 ZFP36 ZFP36L1 ZFP36L2 ZNF106 ZNF148 ZNF618 ZNF800
Column: 40104_2024_1008_MOESM3_ESM.xlsx-Common_element_UP_UF-EVS-Unnamed_37

Genes (93): ABCE1 AMFR BBC3 BCAP31 C21orf91 CACNA1C CALCR CCDC14 CCND1 CDC7 CDK2 CDK4 CNBP COLEC10 CPEB4 CSRNP2 CTC1 CTNNBIP1 CYP2C19 DAG1 DIABLO DKK1 DNMT1 DSC2 EEIG2 EIF3E EPHX2 FAM133A FAM193A FBRS FGA FGB FJX1 FOS FRK GAREM2 GARIN1A GAS2L3 GLDN GLUL GPR85 HECW1 HNRNPM IFRD1 ITGB1 KREMEN2 LIMS1 MAPKBP1 MRM3 MT-CYB MUC1 MXD1 NAA40 NEDD9 P3H1 PHACTR2 PHETA2 POLD3 PPT1 PPY PRY PRY2 RAB11FIP1 RAB40C RAET1L RAN RCC1L RET RIOK3 RPL22 RPS6KA3 S100B SAPCD2 SETDB1 SFRP2 SLC29A2 SLC2A14 SNX24 SP2 SRGAP2 SYNCRIP TESPA1 TGFB3 TRAF4 TRIM63 TRIM68 TRIM72 VHL YAE1 YY2 ZFPM1 ZNF286A ZNF850
Column: 40104_2024_1008_MOESM3_ESM.xlsx-Common_element_UP_UF-EVS-Unnamed_40

Genes (130): ABL1 ADAMTS9 AKT2 AKT3 AMER1 ASXL2 BACE1 BCL2 BCL7A BTG2 C1QTNF6 CALM3 CAND1 CASP8 CBX2 CBX6 CCDC117 CCNA2 CCND2 CCNT2 CCT4 CD276 CD93 CDC23 CDC42 CDC42SE1 CDK6 CEACAM6 COL10A1 COL3A1 COL4A1 COL4A2 COL5A2 COMMD2 COX7A2L CPEB3 CRKL DDX6 DICER1 DNMT3A DNMT3B DUSP2 DYNLT1 EMP1 ENPP2 ENTPD1 FBN1 FEM1B FGG FOXO3 FSCN1 GOLGA7 HBP1 HDGF HUWE1 IGF1 IMPDH1 INSIG1 ISG20L2 ITGA11 ITGA6 ITIH5 KCTD15 KLF4 KLHDC3 KMT5C LAMC2 LOX LPL MAZ MCL1 MDM2 MIDEAS MMP2 MORF4L1 MORF4L2 MYCN NASP NAV3 NFIA NKIRAS2 OAZ1 OTUD4 P3H1 PAN2 PDGFRB PER1 PIGS PIK3R1 PLAG1 PPM1D PPP1R13B PTEN PTP4A1 PXDN R3HDM4 REL REST RNASEL RNF138 ROBO1 RPS4X RRAGC RTL6 SEC31A SERPINB9 SERPINH1 SGK1 SH3GLB1 SLC16A1 SPARC SPRTN TDG TET1 TET2 TET3 TMEM127 TMEM237 TMTC3 TNFAIP3 TRAM2 TUBB2A ULBP2 VDAC1 VEGFA WDR26 WWTR1 ZBTB5 ZFP36 ZFP91
Column: 40104_2024_1008_MOESM3_ESM.xlsx-Common_element_UP_UF-EVS-Unnamed_41

Genes (1504): AASDHPPT ABCA8 ABCB1 ABCB6 ABCB7 ABHD13 ABR ACACA ACAT2 ACER3 ACO1 ACOT11 ACTB ACTG2 ACTR10 ACVR2B ACVRL1 ADAM12 ADAM19 ADAM22 ADAM9 ADAMTS12 ADAMTS15 ADAMTS2 ADD3 ADGRF5 ADGRL2 ADH5 ADIPOR2 ADNP2 ADO ADSL ADSS2 AFAP1 AFF4 AGL AGPAT3 AGPAT5 AHCYL1 AHNAK AHR AIMP2 AK4 AKAP10 AKAP11 AKAP5 AKR1B1 AKR1C3 ALDH3A2 ALDOC ALG13 AMIGO2 AMMECR1L AMN1 AMOT AMPD3 ANAPC4 ANGPTL2 ANK3 ANKEF1 ANKRD1 ANKRD10 ANKRD11 ANKRD13A ANKRD13B ANKRD17 ANKRD28 ANKRD52 ANLN ANO1 ANO4 ANO5 ANXA5 AP1B1 AP1G1 AP2B1 AP2M1 AP3M1 AP5S1 APC APH1A APOBEC3B APOOL AQP1 ARCN1 AREG ARF5 ARF6 ARFGAP1 ARHGAP35 ARHGAP5 ARHGEF1 ARID1B ARID2 ARID4B ARL5B ARNT ARPC2 ARPP21 ARRB2 ARRDC3 ARRDC4 ARSB ARSJ ASAP2 ASF1B ASGR1 ASH1L ASMTL ASNS ASPH ASTE1 ATAD2 ATAD2B ATG16L1 ATG9A ATL1 ATM ATOSA ATP11B ATP13A3 ATP1B1 ATP1B3 ATP2A2 ATP2B1 ATP2B4 ATP5F1C ATP5MC1 ATP5MC2 ATP5MF ATP6V1A ATP8B1 ATRNL1 ATRX ATXN1 ATXN2L ATXN3 ATXN7L3B AURKA AXL AZIN1 B3GAT3 B3GNT2 B4GALT1 B4GALT5 BACE2 BACH2 BAG2 BAG6 BAK1 BAX BBX BCL11A BCL2L2 BCL9 BCL9L BCOR BDKRB2 BLMH BLOC1S2 BMF BMP2 BMPER BNIP2 BOD1L1 BRAP BRD3 BRD4 BRI3BP BRWD3 BSG BST2 BTBD10 BTBD3 BTBD7 BUB1 C11orf87 C12orf76 C1QL3 C1orf198 C1orf52 C2orf68 C5orf15 C5orf24 CA12 CA2 CABLES2 CACUL1 CADM1 CADM2 CALCB CALU CAMK1D CAMK4 CAMSAP2 CANX CAPRIN1 CASP1 CASP2 CASP7 CAV2 CAVIN1 CBLL1 CBX4 CBX5 CCBE1 CCDC127 CCDC88A CCDC88C CCNB1IP1 CCNB2 CCNE1 CCNF CCNI2 CCNJ CCNL2 CCPG1 CCSAP CCSER1 CCSER2 CCT8 CD36 CD46 CDC50A CDCA4 CDIN1 CDK13 CDK16 CDK9 CDKN1A CDON CDPF1 CDS2 CDV3 CELF1 CEMIP CEMIP2 CENPI CENPK CEP41 CEP97 CFAP20 CFAP91 CGGBP1 CHAMP1 CHD1 CHD9 CHDH CHEK1 CHIC2 CHL1 CHM CHMP7 CHRM1 CHRNB2 CHST10 CHST2 CHSY1 CHTOP CHURC1 CIC CISD1 CKB CLDN1 CLDN11 CLDN5 CLEC2D CLMN CLTB CLTC CNDP1 CNN1 CNN2 CNOT1 CNOT12 CNOT2 CNOT8 CNOT9 CNR1 CNTN1 CNTN4 COASY COG4 COG8 COL15A1 COL19A1 COL1A1 COL1A2 COL4A5 COL5A1 COL5A3 COL6A1 COL6A2 COL6A3 COL7A1 COPA CORO1C COX15 COX7A2 CPD CPS1 CPSF7 CPT2 CRABP2 CREB3L2 CREB5 CREG1 CRISPLD1 CSDE1 CSGALNACT1 CSNK1A1 CSNK1E CSNK1G1 CSNK1G3 CTDSPL2 CTNNB1 CTNND1 CTSK CTTNBP2 CTXN1 CUEDC1 CXCL14 CXCL8 CYB561A3 CYB5R3 CYCS CYRIA DAP DBT DCAF12 DCAF7 DCHS1 DCP1A DCTN1 DCTN5 DCUN1D5 DDA1 DDB1 DDI2 DDOST DDX1 DDX17 DDX21 DDX3X DDX3Y DDX47 DDX5 DDX60 DEF8 DENND4A DENND5B DGLUCY DHCR24 DHX16 DHX33 DHX9 DIAPH1 DIAPH2 DIAPH3 DIO2 DIP2A DIPK1B DIPK2A DISP2 DLD DLG2 DLGAP2 DMXL2 DNAJA1 DNAJB11 DNAJC11 DNASE1L1 DNM3 DNPEP DOCK6 DOCK9 DOT1L DPYSL2 DPYSL5 DR1 DTWD2 DTX4 DUSP5 DUXA DVL3 DYNC1H1 DYSF E2F7 EDEM1 EDEM3 EEFSEC EFEMP1 EFNA5 EFNB2 EFTUD2 EHD1 EHD2 EHD3 EIF2S1 EIF2S2 EIF3A EIF4A2 EIF4E2 EIF4G1 EIF4G3 EIF4H EIF5A EIF5A2 EIF6 ELF2 ELK4 ELN ELOVL4 ELOVL6 EMC2 EMC8 EML3 EMP3 EMSY ENAH ENDOV ENOPH1 ENPEP ENPP5 ENTPD7 EP300 EPHA2 EPRS1 EPS15 EPS15L1 ERAP1 ERC1 ERCC6 ERF ERICH1 ERMP1 ERRFI1 ESAM ESR1 ESYT1 ETNK1 EVL EXTL3 EZH2 F10 F11R F2R FAM117B FAM120A FAM135A FAM13B FAM167A FAM168B FAM193B FAM50B FAM76B FAM78A FAN1 FARP2 FASN FAT1 FAT3 FBN2 FBXO32 FBXO41 FBXO45 FBXW2 FBXW7 FDPS FEM1C FER1L6 FERMT2 FERRY3 FHIP2A FHIP2B FITM2 FMOD FNBP1 FNDC3B FOXJ2 FOXK1 FRAT2 FRS2 FSAF1 FSTL1 FUBP1 FUT8 FZD4 FZD5 G2E3 G3BP1 GABPB1 GABRA2 GABRG2 GAL3ST3 GALNT5 GAN GAPDH GARRE1 GAS7 GATAD2B GCN1 GCNT2 GCNT4 GDA GFOD1 GGCT GGPS1 GID8 GIGYF2 GINS3 GIT2 GLG1 GLO1 GLUD2 GMFB GMPS GNAI2 GNB1 GNG12 GNG2 GOLPH3L GPC3 GPCPD1 GPHN GPI GPNMB GPR155 GPR37 GPRASP1 GPRASP2 GPX7 GRIA2 GRINA GSK3B GSTA4 GTF3C2 GTF3C4 GTPBP2 GXYLT1 H2BC14 H2BC17 H2BC18 H2BC21 H2BC5 H2BC9 H3-3B H4C1 H4C3 H4C5 HACL1 HADHA HAPLN3 HAPSTR1 HAS2 HAUS8 HDAC4 HDAC7 HECTD1 HECTD4 HELZ HERC1 HID1 HIF1A HINT1 HINT3 HIP1 HIPK1 HIVEP3 HLF HMGA2 HMGCLL1 HMGCR HMGCS1 HNRNPA1 HNRNPF HNRNPH3 HNRNPU HNRNPUL1 HOOK3 HOXA10 HOXD1 HP1BP3 HPS1 HRK HSD17B2 HSD17B6 HSPA12B HSPA4 HSPA5 HSPD1 HSPG2 HTT HYCC1 HYCC2 IARS2 IBTK ICE1 ID3 IER2 IFI16 IFI30 IFIT1 IGFBP3 IL10RB IL1R1 IL33R IL4R IMP3 INTU IP6K1 IPO9 IQCH IQCJ-SCHIP1 IREB2 IRGQ ISG20 ISLR ISOC1 ISY1 ISYNA1 ITGA2 ITGA8 ITGB5 ITPR3 ITPRIPL2 JAG1 JAGN1 JAK1 JARID2 JAZF1 JMJD1C JOSD1 JPT1 JUN JUP KAT6B KATNAL1 KCMF1 KCNB1 KCNH7 KCNJ2 KCNJ3 KCNJ6 KCTD20 KCTD5 KCTD8 KDELR2 KDELR3 KDM1A KDM4A KDM5B KDM6B KIAA1191 KIAA1549 KIAA1586 KIAA1614 KIAA2013 KIDINS220 KIF11 KIF20A KIF26B KIF5A KIF5B KIRREL1 KLF12 KLF2 KLHDC10 KLHL15 KLHL24 KLHL28 KMT5A KMT5B KPNA1 KPNA4 KRR1 KRT80 LAMA1 LAMA2 LAMA5 LAMC1 LAMP1 LAMP2 LAMTOR1 LAPTM4B LARP4B LARS1 LASP1 LATS1 LCLAT1 LDAF1 LDLRAD4 LDLRAP1 LENG8 LGALS8 LIF LIFR LIMA1 LIMD1 LIPH LIX1L LMNB1 LOXL2 LPAR1 LPGAT1 LRIG3 LRP11 LRP6 LRP8 LRRC58 LRRC8A LRRN1 LRRN3 LTAP1 LUC7L3 LURAP1L LUZP1 LYRM7 LYSMD1 LZIC MACC1 MACF1 MACROH2A1 MADD MAFB MAFG MAGEB1 MAGOHB MAMDC2 MAML3 MAOA MAP1B MAP2K4 MAP4 MAP4K4 MAPK10 MAPK1IP1L MAPK6 MAPK8 MARCHF1 MARCKS MARK3 MATCAP2 MAVS MBD4 MBTD1 MCCC2 ME3 MED13 MED13L MED14 MED28 MED8 MEF2A MEF2C MEGF9 MEST MFAP3 MGAT4A MIB1 MICB MID2 MIPEP MKI67 MKLN1 MLXIP MME MMP11 MMP14 MMP16 MOB1A MPHOSPH9 MPRIP MPZL3 MRFAP1 MRPL16 MRPL17 MRPL27 MRPL50 MSH6 MSL3 MT-CO1 MT-CYB MT-ND4 MT-ND5 MTCL2 MTHFD2 MTMR9 MTPN MTR MTSS2 MTURN MYADM MYBL2 MYCBP2 MYPN N4BP2 N4BP2L1 NADK2 NAP1L3 NARS1 NAV1 NBEA NBEAL2 NCAPD2 NCKAP5 NCOA3 NDN NDST1 NEFM NEGR1 NEK9 NET1 NEXMIF NFE2L2 NFIB NFKBIL1 NFXL1 NHLRC2 NHSL3 NID1 NIPSNAP3A NKRF NKTR NLE1 NLGN1 NME7 NNMT NNT NOA1 NOL11 NOL4L NOP58 NOTCH2 NOVA2 NPC1 NPTX1 NR3C1 NR3C2 NRAS NRBP1 NREP NRG1 NRIP1 NSD1 NSD2 NTMT1 NTN4 NTRK2 NUCKS1 NUDT16L1 NUDT3 NUFIP2 NUP62 NUPR1 NXF1 NYAP2 OAS2 OAZ2 OBSL1 OGFRL1 OLR1 OR1J4 OSBPL11 OSTC OTUD1 OTULIN OXCT1 P4HTM PABIR2 PAFAH1B1 PAG1 PALD1 PALM2AKAP2 PANK2 PANK3 PAPOLA PAPSS1 PARG PARP1 PARP12 PATZ1 PCDH18 PCDH9 PCDHA9 PCDHB11 PCDHGA12 PCDHGC5 PCGF3 PCM1 PCSK5 PDCD4 PDCL PDE3A PDE4D PDE7B PDGFA PDGFB PDGFRL PDHB PDIA6 PDIK1L PDK4 PDP1 PDRG1 PDS5B PEA15 PEG10 PEPD PFKM PGAP2 PGAP6 PHGDH PHLDB1 PHLPP2 PHYHIPL PI15 PI4KA PIAS2 PIEZO2 PIGA PIGO PIGV PIK3C3 PIK3R3 PIKFYVE PILRB PIM2 PITPNB PLA2G4A PLA2R1 PLAA PLEKHM3 PLK1 PLK2 PLPPR4 PLSCR4 PLXDC2 PLXNA1 PM20D2 PMP22 PNPLA8 POFUT4 POGLUT2 POGLUT3 POGZ POLDIP2 POLR3B POLR3C POLR3G POMGNT1 POMK POSTN POU2F2 PPFIBP1 PPIC PPID PPIG PPM1B PPP1R10 PPP1R15B PPP2CA PPP6R3 PRCP PRDM1 PRDM11 PRDX1 PREPL PRICKLE1 PRKAA1 PRKCI PRKDC PRKRA PRMT1 PRMT2 PRMT6 PROS1 PROSER3 PRPF40A PRR12 PRR14L PRRC2C PRRT1 PSAT1 PSKH1 PSME4 PSMF1 PTGER2 PTGER4 PTGS2 PTP4A2 PTPN4 PTPRD PTPRF PTPRM PTTG1IP PTX3 PUM3 PURA PURG PXYLP1 QKI QSER1 RAB12 RAB14 RAB1A RAB21 RAB27B RAB30 RAB33B RAB3C RABGAP1 RABL6 RACK1 RAD51C RALA RALGPS1 RANBP1 RANBP6 RANGAP1 RAP2B RAPH1 RARS1 RASSF8 RAVER2 RB1CC1 RBAK RBBP9 RBCK1 RBFOX2 RBM12 RBM15B RBM28 RBM33 RC3H1 RCAN3 RCC2 RELA RERE REV1 REV3L RFX6 RFX7 RGMB RGS1 RGS4 RGS5 RHBDF1 RIC1 RICTOR RIPOR3 RIT1 RLF RMDN3 RMND5A RNF11 RNF122 RNF123 RNF128 RNF139 RNF141 RNF150 RNF152 RNF168 RNF169 RNF19A RNF2 RNF217 RNF26 RNF34 RNF39 RNF7 RNPEPL1 RORA RPL3 RPL36 RPLP0 RPN1 RPN2 RPS15A RPS20 RPS27A RRAGA RREB1 RRM1 RRM2 RSPRY1 RTL10 RUFY3 RUNDC1 RUSC1 RWDD1 RYR2 SACK1B SACK1H SACS SAMD9L SAMHD1 SAMTOR SASH1 SAT1 SBK3 SBNO1 SC5D SCAF11 SCAMP5 SCD SCFD1 SCG2 SCML1 SCML2 SCN2A SCN3A SCYL2 SDC2 SDF2L1 SDHA SEC16A SEC23A SEC61A1 SEC61G SEL1L3 SELENON SELPLG SEPHS1 SEPTIN11 SERBP1 SERINC3 SERPINB6 SERPINB7 SESTD1 SET SETD2 SETD5 SETD7 SFPQ SFRP1 SGCE SGSM2 SGTB SH2D4A SH3BP5 SH3BP5L SH3GL1 SH3PXD2A SH3PXD2B SH3TC1 SIAH1 SIKE1 SIRT1 SKI SKP2 SLBP SLC11A2 SLC16A14 SLC16A3 SLC16A4 SLC16A6 SLC19A1 SLC1A1 SLC1A2 SLC22A4 SLC25A13 SLC25A17 SLC25A22 SLC25A29 SLC25A36 SLC25A46 SLC25A5 SLC26A11 SLC2A3 SLC30A1 SLC31A1 SLC35A2 SLC35B2 SLC35B4 SLC35D1 SLC35F6 SLC38A1 SLC38A2 SLC38A5 SLC39A10 SLC39A9 SLC40A1 SLC41A3 SLC43A2 SLC4A2 SLC4A7 SLC5A3 SLC6A15 SLC71A1 SLC7A2 SLC7A5 SLC8A1 SLFN11 SMAD2 SMARCA1 SMARCA5 SMARCC1 SMARCE1 SMC1A SMIM13 SMPD4 SMS SMURF2 SNAP91 SNCA SND1 SNIP1 SNN SNRK SNU13 SNX11 SNX16 SNX17 SNX4 SNX5 SOCS7 SON SOS1 SOWAHC SOX11 SOX12 SOX4 SP1 SPAG9 SPDL1 SPEN SPINT1 SPNS1 SPRY1 SPRY4 SPRYD3 SPTAN1 SPTBN1 SPTBN4 SPTLC2 SQLE SRCAP SREBF1 SREBF2 SRPRA SRPX SRRD SRSF1 SRSF10 SRSF6 SS18L1 SSRP1 ST6GAL1 STC1 STIM2 STK38 STK38L STMN2 STMP1 STRN STRN4 STT3B STX12 STX16 STYX SUB1 SUFU SUGT1 SULF2 SULT4A1 SUN1 SVIL SWAP70 SYNPR SYT11 SYT16 SYT2 SYT7 TACC1 TAF11 TAF5 TAL1 TAOK1 TASOR TASOR2 TBC1D24 TBC1D7 TBC1D8B TBCEL TBX18 TCF4 TCP1 TENM1 TERF2IP TFCP2 TGFB2 TGFBR2 TGM2 THADA THAP2 THBS1 THEMIS2 THOP1 THSD1 THUMPD3 TIAL1 TIMCC TIMP2 TIPARP TJP1 TKT TLCD3B TM2D2 TM9SF1 TM9SF3 TMED2 TMED9 TMEFF1 TMEFF2 TMEM11 TMEM123 TMEM165 TMEM167B TMEM178B TMEM181 TMEM201 TMEM258 TMEM267 TMEM33 TMEM52B TMEM65 TMEM70 TMEM88 TMF1 TMOD3 TMPO TNFAIP6 TNFRSF10B TNFRSF1A TNFRSF21 TNFSF4 TNIP1 TNRC18 TNRC6B TNS3 TOMM20 TOP2A TOPORS TOR4A TP53 TP53BP1 TP53INP1 TPD52L1 TPK1 TPM1 TPX2 TRA2B TRAF5 TRAK2 TRAM1 TRIB2 TRIL TRIM37 TRIM44 TRIM71 TRIP12 TRO TRPC4AP TRPS1 TSC22D2 TSC22D3 TSC22D4 TSPAN1 TSPAN12 TSPAN14 TSPAN8 TTC33 TTLL7 TTYH3 TUB TUBB TUBD1 TUBGCP3 TULP4 TUT4 TUT7 TXNIP TXNRD1 TYMS U2AF2 UAP1L1 UBA1 UBAC2 UBC UBE3B UBFD1 UBR4 UBTD2 UBXN2A UGCG UHMK1 ULK1 UNC13A UNC45A UPF1 UQCRC1 URGCP USO1 USP10 USP3 USP31 USP34 USP37 USP42 USP44 USP9X VASH1 VCAN VCL VCPIP1 VCPKMT VMA21 VMP1 VPS13A VPS13B VPS13C VPS13D VPS16 VPS26B VPS37C VSNL1 VTA1 VWA5A VWF WASF2 WBP1L WDFY1 WDFY3 WDHD1 WDR4 WDR41 WDR6 WEE1 WFDC1 WNK1 XBP1 XKR7 XPNPEP1 XPOT XXYLT1 YARS1 YBX3 YOD1 YPEL2 YRDC YTHDF1 YWHAE YWHAG YWHAH YY1 ZBTB10 ZBTB21 ZBTB34 ZBTB37 ZBTB41 ZBTB47 ZC3H11A ZCCHC14 ZDHHC21 ZDHHC5 ZFHX3 ZFP36L1 ZFYVE26 ZFYVE27 ZKSCAN4 ZMIZ1 ZMYM2 ZNF106 ZNF134 ZNF155 ZNF160 ZNF200 ZNF22 ZNF224 ZNF280B ZNF282 ZNF284 ZNF292 ZNF318 ZNF346 ZNF431 ZNF507 ZNF512B ZNF518A ZNF518B ZNF614 ZNF639 ZNF652 ZNF682 ZNF696 ZNF710 ZNF770 ZNF771 ZNF800 ZNF827 ZRANB1 ZSCAN25
Column: 40104_2024_1008_MOESM3_ESM.xlsx-Common_element_UP_UF-EVS-Unnamed_42

Paper: PMC10993494 (part 4 of 10)
